Source: Rummagene, which extracts columns of genes from supplementary tables. Genes are given as human symbols even where the study used another organism, and not in the table's order.

Genes (1710): AAK1, ABCA7, ABCB6, ABCB9, ABCG4, ABHD11, ABHD14A, ABHD15, ABHD16A, ABHD6, ABTB3, ACAP3, ACBD4, ACCS, ACER2, ACSL3, ACTA1, ACTR5, ACYP2, ADAM11, ADAM22, ADAM32, ADAMTS15, ADAMTS2, ADAMTS9, ADCK5, ADCYAP1R1, ADGRB2, ADM2, ADNP, ADNP2, ADPRM, AEBP2, AFF4, AGBL3, AGPAT2, AGTRAP, AHI1, AKAP8L, AKIRIN2, AKNA, ALDH1L2, ALDH4A1, ALDOC, ALG1, ALG2, ALG6, ALPK3, ALPL, ALS2CL, ALX4, AMDHD2, AMER1, AMIGO3, AMOTL2, AMPD1, ANAPC10, ANKAR, ANKRD1, ANKRD11, ANKRD12, ANKRD17, ANKRD34A, ANKRD49, ANO10, ANO5, ANO8, ANXA1, AOC3, AP3B1, APC2, APOL6, AQP1, AQP11, ARC, ARFGEF3, ARHGAP33, ARHGAP5, ARHGEF16, ARHGEF39, ARHGEF4, ARID2, ARID4B, ARID5A, ARID5B, ARK2N, ARL5B, ARL6IP5, ARMCX3, ARMH4, ARRDC1, ARSA, ARSG, ART5, ASAH1, ASH1L, ASIC1, ASNS, ATAD2, ATAD5, ATF2, ATF3, ATF4, ATG16L2, ATOSA, ATP1A3, ATP1B2, ATP2A3, ATP2B4, ATP5MC1, ATP6V0E2, ATP6V1C2, ATP7B, ATP8A1, ATRX, ATXN1, ATXN7, B3GAT2, B3GNT5, B4GALT7, B4GAT1, BACE2, BACH2, BAG3, BAG5, BAHCC1, BAIAP3, BAMBI, BATF2, BBC3, BCAT1, BCL9L, BCLAF1, BDP1, BEX2, BHLHE40, BICRAL, BIVM, BMAL1, BMF, BMP2, BOD1L1, BRAF, BRD10, BRIX1, BRPF1, BRSK1, BST2, BTF3L4, BTG2, BTG3, BTN3A2, C11orf96, C1GALT1C1, C1R, C1orf116, C1orf74, C20orf96, C22orf23, C3orf18, C9orf72, CA12, CAB39L, CACFD1, CACNB4, CACNG5, CADM1, CAMKK1, CAPN5, CARD19, CARMIL3, CARS1, CASP3, CASP6, CBLL1, CBR3, CBX2, CC2D2B, CCDC107, CCDC13, CCDC174, CCDC186, CCDC24, CCDC28A, CCDC50, CCDC59, CCDC62, CCDC74A, CCDC78, CCDC8, CCDC80, CCDC82, CCDC85B, CCDC87, CCDC9, CCL5, CCN1, CCNB1IP1, CCNB3, CCND2, CCNE2, CCNJL, CCNL1, CCNO, CCNT1, CCNT2, CD207, CD320, CD82, CD9, CDC25A, CDC45, CDC5L, CDC6, CDH1, CDK17, CDK2AP2, CDKN1A, CDKN1C, CDKN2AIP, CDON, CDPF1, CDT1, CEBPB, CEBPG, CEBPZ, CELSR1, CELSR2, CENPC, CENPN, CENPQ, CENPU, CENPX, CEP97, CERCAM, CERS4, CERT1, CES3, CGN, CHAC1, CHAF1A, CHCHD5, CHD2, CHDH, CHIC2, CHID1, CHMP1B, CHMP2B, CHMP6, CHRDL1, CHRNA3, CHST10, CHST14, CHST2, CHST7, CHTF18, CHUK, CILP2, CIRSR, CLCN2, CLIC4, CLK1, CLK3, CLK4, CLMB, CLN5, CLN6, CLPTM1, CMPK2, CMTM1, CMYA5, CNN1, CNNM1, CNPY3, CNPY4, CNST, CNTN1, CNTNAP1, CNTNAP2, COCH, COL12A1, COL18A1, COL25A1, COL26A1, COL2A1, COL4A1, COL4A6, COL6A1, COL6A5, COL9A2, COPG1, COQ10B, CORIN, CORO6, COX7A2L, CPEB2, CPEB4, CPM, CPT1C, CRABP2, CRCP, CREB5, CREBRF, CRIP3, CRISPLD1, CRKL, CRY1, CSAD, CSNK1E, CSNK1G1, CSPG5, CSRNP1, CTDSPL2, CTH, CTNNAL1, CTSA, CTSC, CTSF, CTSH, CTSK, CXCL10, CYB561D2, CYBC1, CYLD, CYP26A1, CYP2C18, CYP2C19, CYP2C9, CYP2J2, CYP2S1, CYP4F2, CYP4F3, CYTH1, DAG1, DBN1, DBP, DCAF10, DCAF4L1, DCP1A, DCUN1D3, DDIAS, DDIT3, DDR2, DDX20, DDX21, DDX3X, DDX60, DEK, DENND2A, DENND3, DENND4A, DERL3, DGAT2, DGKQ, DHCR24, DHCR7, DHFR2, DHRS13, DHRS2, DHX36, DHX58, DIAPH3, DIPK2A, DIS3, DISP2, DIXDC1, DLK2, DLX1, DNAH17, DNAI3, DNAJB11, DNAJB4, DNAJB5, DNAJB6, DNAJB9, DNAJC3, DNASE2, DNTTIP2, DOC2A, DOK3, DOLK, DOP1B, DPYSL3, DTL, DTX3L, DUSP1, DUSP10, DUSP16, DUSP18, DUSP19, DUSP3, DUSP4, DUSP5, DUSP8, DYNLT2, DYRK1A, E2F2, EAF1, EBF4, EBP, ECEL1, EDA, EDNRA, EEF1A2, EEF2, EEIG1, EFCAB6, EFNB3, EFR3B, EGLN3, EGR1, EGR3, EIF1, EIF1B, EIF2AK2, EIF2AK3, EIF2S1, EIF3D, ELF1, ELFN2, ELK4, ELL3, ELOVL1, EME2, EMILIN3, EMP3, EMSY, ENDOD1, ENHO, ENTPD5, EPC1, EPC2, EPHA3, EPHA4, EPHA7, EPHA8, EPHB1, EPHX1, EPOR, EPPK1, EPSTI1, ERGIC1, ERLIN2, ERMP1, ERO1B, ESF1, ESPNL, ETV3, ETV4, ETV5, EXOC8, EXOSC9, FAABTP, FAAP100, FAM124A, FAM13C, FAM171A2, FAM221A, FAM229B, FAM43A, FAM53C, FAM76B, FAM78A, FAM86B2, FAS, FAT4, FBLL1, FBLN5, FBN2, FBXO24, FBXO28, FBXO32, FBXO45, FBXO48, FBXO5, FBXW7, FCHO1, FDXACB1, FDXR, FERMT3, FERRY3, FEZF2, FGFBP3, FGFR2, FGFR3, FGFR4, FHIP2A, FHOD1, FICD, FILIP1L, FITM2, FJX1, FKBP7, FLNB, FLRT3, FLVCR2, FNBP4, FNDC10, FNDC3B, FNIP1, FOS, FOSB, FOSL1, FOSL2, FOXD3, FOXJ3, FOXN2, FOXO6, FPGT, FREM2, FRS2, FUCA1, FUT1, FUT8, FZD1, FZD4, FZD5, FZD7, G6PC3, GAA, GAB2, GABARAPL1, GABBR2, GABRR2, GAD1, GADD45A, GADD45B, GAL, GALNS, GALNT10, GALNT12, GALNT18, GALNT2, GALNT6, GALT, GARRE1, GARS1, GAS2L3, GASK1A, GATAD2B, GBA1, GBP1, GCC1, GCM1, GCNA, GCNT1, GDF11, GDPD5, GDPGP1, GEM, GET1, GFPT1, GFRA1, GGNBP2, GHDC, GINS3, GJA3, GLB1, GLB1L2, GLDC, GLI2, GLIS3, GLMP, GM2A, GNA13, GNG12, GNL2, GNPTAB, GOLGA4, GOLGB1, GOLPH3, GPATCH11, GPATCH2, GPATCH8, GPC1, GPC2, GPC4, GPLD1, GPR157, GPR3, GPR50, GPRC5A, GPRC5B, GPRIN3, GRIN1, GRN, GRPEL2, GTF2B, GTF3C4, GUCA1B, GVQW3, GYPC, GZF1, H1-0, H1-2, H2BC21, H2BC5, H2BK1, HAGHL, HAP1, HAPLN3, HAPSTR1, HASPIN, HAT1, HAUS3, HBA1, HBEGF, HBP1, HDDC3, HDHD3, HDX, HECA, HEG1, HELZ2, HEMK1, HERC5, HERC6, HERPUD1, HES4, HEY1, HILPDA, HIVEP2, HK2, HLA-DRB1, HLX, HMX3, HOXA13, HOXA6, HOXB13, HOXB2, HOXB4, HOXB5, HOXB8, HOXD4, HPGD, HRK, HSDL1, HSF4, HSP90B1, HSPA13, HSPA5, HSPA6, HSPB8, HTRA1, HYAL2, HYCC2, HYOU1, ICAM3, ICAM5, ICOSLG, ID3, IDH1, IER2, IFI27, IFI30, IFI35, IFI44, IFI44L, IFI6, IFIH1, IFIT1, IFIT2, IFIT3, IFIT5, IFITM1, IFITM3, IFNAR2, IFNB1, IFRD1, IGDCC3, IGFBP2, IGFBP5, IGFN1, IGSF3, IGSF8, IGSF9, IGSF9B, IKZF5, IL10RB, IL11RA, IL12A, IL17RA, IL17RB, IL17RD, IL27RA, IL6R, INA, INHBA, INPP5D, IP6K2, IQGAP2, IRF7, IRF9, IRGQ, IRS1, IRS2, IRX4, ISG15, ITGA2, ITGA2B, ITGA3, ITGA4, ITGA6, ITGA8, ITIH6, ITPKA, ITPR1, JAK1, JAK3, JAKMIP2, JMJD1C, JMJD6, JMJD7, JMY, JOSD2, JRK, JUN, JUNB, JUND, KANK2, KANK3, KANSL1, KAZALD1, KBTBD7, KCNA1, KCNC4, KCND1, KCNH3, KCNIP3, KCNJ12, KCNJ14, KCNN4, KCNQ2, KDM6A, KDM6B, KDM7A, KHDC4, KHDRBS3, KHK, KIAA1586, KIFC2, KIT, KLF10, KLF4, KLF6, KLHL11, KLHL15, KLHL17, KLHL24, KLHL28, KLHL38, KLRG2, KMT2A, KNDC1, KREMEN2, KRT8, KSR2, LAMA5, LAMB1, LAMTOR4, LARS2, LATS1, LBH, LCT, LDLR, LFNG, LGALS3BP, LGI2, LGR4, LHX4, LIF, LIN28B, LIN52, LIN9, LINS1, LIPA, LMAN2L, LMTK3, LOC400499, LONP1, LONRF3, LOX, LOXL1, LPAR3, LPCAT3, LPCAT4, LRATD2, LRCH1, LRCH2, LRFN1, LRFN4, LRIG2, LRIT3, LRP1, LRP2, LRP4, LRRC20, LRRC3, LRRC32, LRRC45, LRRC56, LRRN2, LRTM3, LSM12, LSMEM1, LTN1, LY6K, LZTFL1, MACF1, MAFB, MAFF, MAFG, MAFK, MAGEB2, MAMDC4, MAML3, MAMSTR, MAN1B1, MAN1C1, MANBA, MANEAL, MANF, MAP1A, MAP1LC3B, MAP1LC3B2, MAP2K6, MAP3K8, MAP4K1, MAP4K2, MAP4K3, MAPK15, MARCHF2, MARCHF7, MARVELD1, MASTL, MATCAP2, MBNL2, MBOAT1, MBOAT2, MBP, MCF2L, MCL1, MCM10, MCOLN2, MCOLN3, MCRIP2, MED1, MED13, MEF2D, MEGF10, MEGF6, METRN, MEX3C, MFSD2A, MGST1, MICAL2, MICU3, MIS12, MKRN3, MMEL1, MMP10, MMP15, MMP17, MNMIP1, MOAP1, MRM1, MRNIP, MROH6, MSH4, MSL2, MSMO1, MSRB1, MT2A, MTARC1, MTCL3, MTHFD1L, MTHFD2, MUTYH, MX2, MXD1, MXRA8, MYBL2, MYC, MYCBPAP, MYL5, MYLK, MYORG, N4BP2, N4BP2L2, NAA16, NAAA, NAF1, NAGA, NAGPA, NAV1, NBEAL2, NCEH1, NCOA7, NDNF, NDRG1, NDUFAF8, NEB, NEDD9, NEIL1, NEIL2, NEURL1B, NFAT5, NFATC1, NFATC2, NFE2L2, NFE2L3, NFIL3, NFKBIA, NFKBIL1, NFKBIZ, NFXL1, NHLH1, NHSL1, NIBAN1, NICN1, NID2, NIPAL1, NKIRAS1, NKRF, NLGN3, NLRX1, NMD3, NME3, NMU, NOCT, NOTCH3, NOXA1, NPAT, NPTX1, NQO1, NQO2, NR2C2, NR2F1, NR4A1, NR4A2, NR4A3, NRBP2, NRCAM, NRIP1, NRN1L, NRP1, NRXN3, NSG1, NSRP1, NT5E, NUAK1, NUDT19, NUDT8, NUFIP2, NXF3, NYNRIN, OAS1, OAS2, OAS3, OASL, OBI1, OCA2, OGDHL, OLFML2A, OLIG2, ORAI1, ORC6, OSBP, OSER1, OSR2, OTUB2, OTUD1, OTUD7B, OVGP1, OXGR1, OXR1, P2RX2, P2RY2, P3H3, P3H4, PABPC4L, PACSIN1, PAFAH1B3, PAG1, PANK2, PANX2, PAQR4, PAQR5, PAQR8, PARD6B, PARP10, PARP9, PAX1, PAX3, PBXIP1, PCDH1, PCDH18, PCDH7, PCDH9, PCDHB12, PCDHGA11, PCDHGC3, PCED1A, PCK1, PCNA, PCYOX1, PCYOX1L, PCYT2, PDE10A, PDE1B, PDE4A, PDGFRB, PDK3, PEA15, PELI1, PFKFB4, PGAP2, PGAP3, PGGHG, PGM2L1, PGM3, PGPEP1, PHACTR3, PHC3, PHF21B, PHF7, PHLDA2, PHLDA3, PI4K2A, PIAS1, PIF1, PIGM, PIGO, PIGV, PIK3C2B, PIK3C3, PIK3CD, PIMREG, PIP5K1A, PITPNB, PKNOX2, PLA2G4C, PLAT, PLBD2, PLEC, PLK4, PLOD1, PLPP3, PLSCR1, PLTP, PLXDC2, PLXNC1, PMAIP1, PMEPA1, PML, PMP22, PNN, PNPLA6, PNRC1, PODXL, PODXL2, POLK, POMGNT1, POMGNT2, PON2, POR, PORCN, POU3F2, PPFIA4, PPFIBP2, PPIL4, PPL, PPM1H, PPP1R15A, PPP1R15B, PPP1R1A, PPP2R2A, PPP2R2C, PPT2, PRAG1, PRDM2, PRICKLE4, PRKDC, PRKG2, PRODH, PRPF38B, PRPF40B, PRRT2, PRRT3, PRRT4, PRSS23, PRSS35, PRTG, PRXL2B, PTBP2, PTCH1, PTGS2, PTPN9, PTPRD, PTPRM, PTPRU, PTX3, PUM1, PVR, PXDC1, PXDN, PXYLP1, PYCR3, PYGM, PYROXD1, QPCTL, QRFPR, QSOX1, R3HCC1L, RAB26, RAB39A, RAB39B, RAB3A, RAB3D, RAB5A, RAB9A, RABEP2, RAD18, RAPGEF2, RASEF, RASGEF1A, RASGEF1B, RASSF4, RASSF7, RB1CC1, RBAK, RBBP6, RBBP8, RBM15, RBM33, RBM39, RBM48, RC3H1, RCAN1, RCAN3, RCN3, REC8, REEP1, REEP6, RELB, REST, RETREG2, RETSAT, RFT1, RFX3, RGMA, RHEBL1, RHOB, RHOQ, RHOV, RHPN1, RICTOR, RIF1, RIGI, RIMBP2, RIMKLA, RIOK3, RIPK2, RLF, RLIM, RNASET2, RND3, RNF11, RNF122, RNF169, RNF207, RNF215, RNF44, RNF6, RNFT1, RNFT2, RNMT, ROGDI, RORA, RPGR, RPL21, RPP14, RPS28, RSAD2, RSBN1, RSF1, RSL24D1, RSRC2, RTL8B, RTN4R, RTN4RL2, RUNDC1, RUNX1T1, RWDD2A, RXRG, S1PR3, SACK1G, SAMD11, SAMD4A, SAMD9, SAMD9L, SAPCD2, SARS1, SASS6, SAT1, SAV1, SCAMP5, SCAND3, SCARB1, SCART1, SCD, SCN2A, SCN5A, SCO2, SCRN2, SCRT1, SCUBE3, SCYL2, SDC2, SDC3, SDCBP, SDE2, SDK2, SEC22B, SEC24A, SEC24B, SEC24D, SELENOK, SELENOS, SEMA3A, SEMA3G, SEMA4B, SEMA4F, SEMA4G, SEMA6D, SEMA7A, SENP5, SERINC4, SERPINH1, SERPINI1, SESN2, SESN3, SETD7, SFRP1, SGK2, SH2D3C, SH2D5, SH3PXD2B, SHC2, SHCBP1, SHISA2, SHLD3, SIAE, SIAH1, SINHCAF, SIRT3, SIVA1, SKA2, SKIDA1, SKIL, SKOR1, SLC10A3, SLC10A4, SLC12A5, SLC12A9, SLC16A10, SLC16A13, SLC16A14, SLC16A2, SLC16A9, SLC17A5, SLC19A1, SLC1A1, SLC1A4, SLC22A13, SLC22A14, SLC22A31, SLC24A1, SLC24A4, SLC25A1, SLC25A10, SLC25A25, SLC25A30, SLC25A35, SLC25A6, SLC26A2, SLC26A6, SLC27A1, SLC27A2, SLC27A3, SLC27A4, SLC29A1, SLC29A2, SLC29A3, SLC29A4, SLC2A4RG, SLC2A6, SLC2A8, SLC30A3, SLC30A7, SLC33A2, SLC35B2, SLC35E4, SLC35G2, SLC36A1, SLC37A4, SLC38A1, SLC38A10, SLC38A12, SLC38A2, SLC39A11, SLC3A2, SLC43A2, SLC44A1, SLC45A4, SLC4A11, SLC5A3, SLC5A6, SLC66A3, SLC6A12, SLC6A13, SLC6A20, SLC7A1, SLC7A2, SLC7A8, SLC8A1, SLC8B1, SLCO4A1, SLCO5A1, SLIT2, SLITRK5, SLU7, SMAD6, SMC5, SMIM10, SMIM10L2A, SMN1, SMN2, SMNDC1, SMOC1, SMPD1, SMPDL3B, SNAI2, SNN, SNPH, SNX16, SNX19, SNX22, SOCS4, SON, SORCS1, SORCS2, SORL1, SOX12, SP1, SP100, SP110, SPACA6, SPAG8, SPAG9, SPATC1L, SPOCK1, SPON1, SPRED1, SPRED2, SPRY2, SPRY4, SPTB, SPTBN1, SPTBN2, SPTY2D1, SQLE, SRD5A3, SRGAP3, SRP19, SRPX2, SRSF11, SSBP2, SSH2, SSTR2, ST6GAL1, ST6GALNAC5, ST8SIA4, ST8SIA5, STAG2, STAMBPL1, STAT1, STC2, STEAP1, STEAP3, STK32C, STK35, STMN3, STX3, STX5, SULF1, SULF2, SUMF2, SUMO4, SUOX, SUZ12, SWI5, SYBU, SYF2, SYNGR2, SYPL2, SYTL5, TAB2, TAF4B, TAF7L, TAF8, TAGLN, TANK, TARBP1, TARS1, TBC1D15, TBC1D23, TBC1D8B, TBC1D9, TBCEL, TBP, TBX1, TCEAL9, TCIM, TCTA, TDRKH, TEDC1, TENM1, TERF2, TERF2IP, TERT, TES, TEX14, TEX19, TFPI, TGFBR3, THAP10, THAP2, THAP5, THAP8, THAP9, THBS2, THEM6, THG1L, THNSL1, THUMPD1, TIGD1, TIPE1, TIPIN, TIRAP, TLCD1, TLCD2, TLL2, TLN2, TLR5, TLX3, TM2D2, TM7SF2, TM7SF3, TMC5, TMC6, TMCC2, TMCO6, TMEM100, TMEM131L, TMEM141, TMEM144, TMEM145, TMEM14A, TMEM161A, TMEM175, TMEM185A, TMEM191C, TMEM234, TMEM25, TMEM250, TMEM266, TMEM37, TMEM60, TMEM63A, TMEM74B, TMEM87B, TMF1, TMOD1, TMSB4X, TMT1A, TMT1B, TMTC4, TNC, TNFAIP3, TNFRSF12A, TNFRSF19, TNFRSF9, TNK2, TNKS, TNXB, TOPBP1, TOPORS, TOR1AIP2, TOR3A, TP53INP1, TPCN1, TPCN2, TPP1, TPPP, TPT1, TRAF6, TRIB1, TRIB3, TRIM21, TRIM22, TRIM23, TRIM38, TRIM45, TRIM5, TRIM72, TRPM4, TRPS1, TSC22D3, TSLIG2, TSPAN10, TSPAN18, TSPAN31, TSPAN4, TSPAN7, TSTD2, TTBK2, TTC32, TTYH2, TUBB4A, TWNK, TXNDC9, UBALD2, UBC, UBE2D4, UBE2L6, UBE2W, UBL4A, UBTD1, UCP2, UFM1, UGT3A2, ULBP1, ULBP3, UNC5C, UNG, UNKL, UPP1, USP1, USP16, USP36, USP37, USP51, USP53, UTF1, UTP23, UTP25, UTRN, VANGL1, VASH1, VCAN, VCF2, VCPIP1, VEZF1, VGF, VIPR1, VLDLR, VPS37B, VPS4B, VSIG10L, VWA1, VWDE, WAC, WBP4, WDR26, WDR45, WDR54, WDR76, WEE1, WFS1, WIPI1, WNT10B, WNT3A, WNT5A, WSCD1, XAF1, XBP1, XKR8, XRCC2, XRCC4, XRN1, XXYLT1, XYLT2, YOD1, YPEL1, YPEL2, YPEL5, YRDC, YTHDC1, ZBED3, ZBED6, ZBTB10, ZBTB11, ZBTB12, ZBTB21, ZBTB25, ZBTB34, ZBTB43, ZBTB5, ZBTB6, ZC3H11A, ZC3H11B, ZC3H6, ZC3HAV1, ZCCHC12, ZCCHC24, ZCCHC7, ZDBF2, ZDHHC11B, ZDHHC12, ZDHHC22, ZDHHC23, ZDHHC24, ZEB2, ZFAND3, ZFAND5, ZFP2, ZFP36, ZFP36L1, ZFP36L2, ZFYVE1, ZGRF1, ZKSCAN3, ZMYM5, ZNF100, ZNF112, ZNF12, ZNF121, ZNF134, ZNF14, ZNF143, ZNF16, ZNF165, ZNF17, ZNF175, ZNF200, ZNF211, ZNF212, ZNF222, ZNF223, ZNF226, ZNF227, ZNF23, ZNF254, ZNF256, ZNF26, ZNF264, ZNF267, ZNF281, ZNF292, ZNF317, ZNF34, ZNF367, ZNF383, ZNF394, ZNF416, ZNF420, ZNF430, ZNF451, ZNF460, ZNF461, ZNF473, ZNF488, ZNF510, ZNF550, ZNF551, ZNF566, ZNF585A, ZNF585B, ZNF621, ZNF624, ZNF628, ZNF644, ZNF653, ZNF654, ZNF675, ZNF697, ZNF711, ZNF713, ZNF721, ZNF749, ZNF764, ZNF766, ZNF773, ZNF776, ZNF791, ZNF800, ZNF805, ZNF816, ZNF829, ZNF830, ZNF850, ZNF92, ZNFX1, ZRANB1, ZSCAN16, ZSCAN9, ZSWIM4, ZSWIM6, ZSWIM9
Column: 18_2024_5343_MOESM1_ESM.xlsx-E-GENEID

Genes (14): ATF3, BHLHE40, BST2, HBEGF, HEY1, HSPA5, IFI6, ISG15, MYC, OAS2, PPP1R15A, RPLP0, RSAD2, SPRY2
Column: 18_2024_5343_MOESM2_ESM.pdf-0-gene

Paper: PMC11335234
